Gene lists read by software from the paper's tables and supplementary files (Rummagene). Names were converted to human gene symbols, whatever the organism studied; row order is not kept.

Genes (8): IL10 IL11 IL13 IL17A IL2 IL27 IL37 IL4
Column: fphys-12-709438.nxml--Unnamed_0
Caption: These cytokines include chemokines, innate immune cytokines, and acquired immune cytokines (Graves, **2**)  Brief overview of anti-inflammatory cytokines involved in periodontal diseaseIL-2IL-4IL-10IL-11IL-13IL-17IL-27IL-37IFN-γTGF-β

Paper: PMC8578868
